Paper: PMC10287004
Source: Rummagene, which extracts columns of genes from supplementary tables. Genes are given as human symbols even where the study used another organism, and not in the table's order.

Column: pone.0286486.s003.docx-0-NSPH_status
Caption: two metastatic colorectal cancer cell lines, Colo205 and HROC277Met2 to test this hypothesis (see **S2 Table**)  Mutation profile of Colo205 and HROC277Met2 cancer cells [32, 33].(DOCX)  Click here for additional data file
Genes (5): FAT1, ASH1L, SIL1, SMAD4, TIAM1

Column: pone.0286486.s002.docx-0-Gene_name
Caption: using Light Cycler ®480 SYBR Green I Master (Roche, Mannheim, Germany) and specific primers (**S1 Table**)  Primer sequences.(DOCX)  Click here for additional data file
Genes (5): LEF1, TCF7L2, B2M, CTNNB1, PPARD
